Paper: PMC6989602
Source: Rummagene, which extracts columns of genes from supplementary tables. Genes are given as human symbols even where the study used another organism, and not in the table's order.

Column: fneur-10-01387.nxml--Mutation_genes
Genes (10): CIZ1, LRRK2, PNKD, PRKN, SETX, SLC1A3, SPTBN2, SYNE1, TPP1, TTBK2
